Source: Rummagene, which extracts columns of genes from supplementary tables. Genes are given as human symbols even where the study used another organism, and not in the table's order.

Genes (2294): AAAS AACS AAMP AARS1 AARSD1 ABCA2 ABCA3 ABCA7 ABCB6 ABCB7 ABCC10 ABCD3 ABCF3 ABHD2 ABHD6 ABHD8 ABL1 ABL2 ABLIM1 ABR ABRAXAS2 ABTB2 ACACA ACAD8 ACAD9 ACADS ACADVL ACAP3 ACAT2 ACBD3 ACBD4 ACD ACO2 ACOX1 ACP2 ACSS2 ACTMAP ACTN4 ACTR1A ACTR1B ACVR1B ADAM11 ADAM15 ADAM17 ADAM22 ADAMTS7 ADAR ADARB1 ADCK1 ADCY3 ADCY6 ADCY7 ADCY9 ADIPOR1 ADIPOR2 ADISSP ADNP ADPRS ADRM1 ADSS1 AEBP1 AFAP1L2 AFF4 AGAP3 AGBL5 AGFG2 AGGF1 AGK AGPAT5 AGPS AGRN AHCYL1 AKAP10 AKAP13 AKAP8L AKNA AKR1A1 AKT1 ALAS1 ALDH16A1 ALDH2 ALDH4A1 ALDH6A1 ALDH7A1 ALG3 ALG8 ALKBH4 ALS2 AMDHD2 AMPD2 AMZ2 ANAPC2 ANAPC5 ANGEL1 ANK2 ANKFY1 ANKIB1 ANKMY2 ANKRD13B ANKRD13D ANKRD27 ANKRD28 ANKRD52 ANKRD54 ANKS1A ANXA11 ANXA7 AP1B1 AP1G1 AP1G2 AP1M1 AP2A1 AP2A2 AP2M1 AP3D1 AP3M1 AP4M1 APBB1 APC APEH APEX1 APH1A API5 APIP APLP1 APOO APPBP2 APPL2 APRT AQR ARAF ARAP1 ARAP3 ARFGAP1 ARFGAP2 ARFGAP3 ARFGEF2 ARFIP2 ARFRP1 ARHGAP1 ARHGAP33 ARHGAP39 ARHGAP4 ARHGAP44 ARHGAP5 ARHGEF11 ARHGEF17 ARHGEF18 ARHGEF2 ARHGEF25 ARHGEF40 ARHGEF7 ARHGEF9 ARID1B ARID3A ARID3B ARID4B ARID5A ARIH1 ARIH2 ARK2C ARL13B ARL2BP ARL6IP4 ARL8A ARMC6 ARMC7 ARMC8 ARMH4 ARPC1B ARRB2 ARSA ARVCF AS3MT ASAH1 ASAP3 ASCC2 ASH1L ASNS ASPSCR1 ATCAY ATE1 ATG13 ATG2A ATG5 ATG9A ATIC ATN1 ATP13A1 ATP13A2 ATP1B2 ATP2A2 ATP2A3 ATP5F1B ATP5F1D ATP6AP1 ATP6V0B ATP6V1B2 ATP8B2 ATP9B ATXN2 ATXN3 ATXN7L1 AUP1 AURKAIP1 AXIN1 B3GAT3 B4GALNT4 B4GALT3 B4GALT6 BABAM2 BAHCC1 BAIAP2 BAIAP3 BANP BAP1 BAX BAZ2A BBS2 BCAM BCAT2 BCCIP BCKDK BCL7A BCLAF1 BCS1L BDP1 BECN1 BEX2 BEX4 BFAR BIN1 BIN3 BIRC6 BLTP2 BLTP3A BMERB1 BMI1 BMPR2 BOD1 BOK BPNT1 BPTF BRAF BRF1 BRIX1 BRMS1 BRMS1L BRPF1 BRSK2 BSCL2 BTBD10 BTBD2 BTBD7 BTF3L4 BUD13 BYSL C14orf93 C1orf159 C1orf216 C2CD2L C5orf22 C8orf58 C9orf78 CA11 CABIN1 CACNA1H CACNA2D2 CACNB3 CAD CADM3 CADM4 CALCOCO2 CAMKK1 CAND1 CAND2 CAPN1 CAPN10 CAPN5 CARD10 CARM1 CARMIL3 CASC3 CASK CASKIN1 CASKIN2 CASP8AP2 CASTOR1 CBFB CBS CBY1 CC2D1A CC2D1B CCDC120 CCDC142 CCDC22 CCDC28B CCDC85C CCM2 CCN2 CCNB1 CCNDBP1 CCNE1 CCNF CCNJ CCNK CCNQ CCT2 CCT6A CD151 CD2BP2 CDAN1 CDC23 CDC25B CDC27 CDC34 CDC40 CDC42BPB CDH24 CDH4 CDH6 CDK11A CDK11B CDK13 CDK16 CDK5RAP2 CDK8 CDKAL1 CDON CDR2L CDT1 CDYL CEBPZ CELF2 CELF5 CELSR2 CELSR3 CEP164 CEP250 CEP68 CEP76 CES2 CGREF1 CHD3 CHERP CHFR CHKB CHMP1A CHMP4A CHMP7 CHTF18 CHURC1 CIAO1 CIAO3 CIB1 CIC CIZ1 CKB CLASP1 CLASP2 CLASRP CLCN2 CLCN7 CLIP1 CLN3 CLPTM1 CLPTM1L CLSTN1 CLTCL1 CMIP CNNM3 CNOT1 CNOT10 CNOT3 CNPY2 CNPY4 CNTROB COASY COG1 COG2 COG4 COG6 COL18A1 COL1A2 COL2A1 COL4A2 COL5A1 COL6A1 COMMD4 COMTD1 COPA COPB2 COPE COPS6 COPS7A COQ8A CORO1A CORO1B CORO1C CORO7 CPNE2 CPSF1 CPT1B CPT1C CPXM1 CRAT CRB2 CREB3L4 CREBBP CRELD2 CRLF3 CRMP1 CROCC CRY2 CSE1L CSK CSNK1G1 CSNK1G2 CSTF2 CTBP2 CTDP1 CTNND1 CTNS CTPS2 CTSZ CTTNBP2NL CTU2 CUEDC2 CUL1 CUL2 CUL5 CUL7 CUL9 CUX1 CXXC1 CXorf38 CYB561D2 CYB5R1 CYB5R3 CYB5R5 CYBA CYFIP2 CYP27A1 CYTH3 DAB2IP DAP DAP3 DAPK1 DBNL DCAF11 DCAF13 DCAF15 DCAF7 DCBLD2 DCHS1 DCTN1 DCTN2 DCXR DDHD2 DDI2 DDX1 DDX19A DDX19B DDX20 DDX23 DDX27 DDX41 DDX49 DDX50 DDX52 DDX56 DENND2A DENND4B DENND4C DFFA DGAT1 DGCR8 DGKA DGKD DGKQ DGKZ DGUOK DHPS DHRS13 DHX30 DHX34 DHX36 DHX37 DHX38 DHX57 DHX9 DIP2A DIP2B DIP2C DIPK1A DIPK1B DIS3L DKC1 DLD DLG3 DLG4 DLG5 DLL1 DMAP1 DMPK DNAAF9 DNAJA3 DNAJB2 DNAJB4 DNAJC11 DNAJC2 DNAJC4 DNASE1L1 DNM1L DNMT1 DNMT3A DNPEP DOCK4 DOCK6 DOHH DOK1 DOLPP1 DONSON DOP1B DOT1L DPAGT1 DPF2 DPH1 DPH5 DPP3 DPP7 DPP9 DPYSL3 DPYSL4 DPYSL5 DRG2 DROSHA DSTYK DTNB DTX2 DTX3 DUS1L DUS3L DUSP7 DVL1 DVL2 DYNC2I2 DYNLT1 DYRK1B DZIP1 E2F4 E4F1 EARS2 EBP ECEL1 ECHS1 ECPAS EDC4 EDEM2 EEF2K EFNA2 EFNA5 EFR3B EFTUD2 EGLN2 EIF2B1 EIF2B4 EIF2B5 EIF3B EIF3G EIF3J EIF3M EIF4A1 EIF4A2 EIF4E2 EIF4ENIF1 EIF4G1 EIF4G2 EIF5B ELAC2 ELK1 ELMOD3 ELOVL1 ELP1 EMID1 EML1 EML2 EML3 EML4 ENO2 ENTREP3 EP400 EPHA4 EPN2 ERAL1 ERBB2 ERCC2 ERCC8 ERF ERGIC1 ERGIC3 ERI3 ESS2 ESYT1 ETF1 ETV6 EVI5L EXOC5 EXOC6B EXOC7 EXOSC1 EXOSC10 EXOSC7 EYA3 FADS1 FAH FAM114A2 FAM117A FAM120AOS FAM120B FAM135A FAM168A FAM171A1 FAM171A2 FAM174C FAM3A FAM50A FANCC FANCE FANCG FAR1 FAR2 FARSA FASN FASTKD4 FBH1 FBN3 FBRS FBRSL1 FBXL4 FBXL6 FBXO10 FBXO11 FBXO16 FBXO21 FBXO28 FBXO33 FBXW4 FBXW5 FBXW9 FCHO1 FCHSD1 FCSK FDPS FDXR FEZ2 FGD1 FGFR4 FHIP2B FHOD1 FIBP FIG4 FKBP10 FKBP1B FKBP2 FKBP4 FLCN FLII FLNA FLOT2 FMNL3 FN3KRP FNDC4 FOXJ2 FOXK1 FOXK2 FOXRED1 FOXRED2 FPGS FRMD4A FRMD5 FRMD8 FSD1 FTSJ1 FTSJ3 FUBP3 FUZ FXR2 FYN FZR1 G6PD GAA GADD45A GAK GALE GALK1 GALT GARRE1 GART GATAD2A GBA2 GBF1 GCAT GCDH GCLC GDPD1 GFUS GGA3 GGCT GGCX GGNBP2 GHDC GIGYF1 GIT1 GLB1L GLCCI1 GLE1 GLG1 GLMN GLOD4 GLT8D1 GLTP GLUL GLYR1 GMIP GMPPA GMPPB GNA11 GNAI2 GNB2 GNB5 GNL3 GNPAT GNPDA1 GNPTAB GOLGA2 GOLM1 GOLM2 GOLPH3L GORASP1 GOSR1 GPAA1 GPATCH4 GPC1 GPC6 GPHN GPI GPR108 GPR137 GPR153 GPR162 GPR180 GPS1 GPS2 GRAMD1A GRAMD4 GRB10 GREB1 GRIK5 GRINA GRIP1 GRK2 GRN GSDME GSK3A GSR GSTM4 GSTZ1 GTF2H3 GTF2IRD1 GTF3C1 GTF3C2 GTPBP3 GTPBP4 GUK1 GUSB GYG2 GYS1 HACL1 HACL2 HADH HADHB HAGH HAGHL HARS1 HAUS2 HAUS4 HAUS7 HAX1 HBS1L HCFC1 HDAC10 HDAC3 HDAC4 HDAC5 HDAC6 HDAC7 HDGF HDLBP HEATR1 HEATR5A HEATR5B HECTD3 HELZ HERC1 HERC2 HERC4 HERPUD2 HEXB HEXIM2 HGS HIF1A HIF3A HINFP HINT2 HIP1 HIP1R HIPK2 HIRA HIRIP3 HIVEP1 HM13 HMBS HMG20A HMG20B HMGCL HNRNPAB HNRNPD HNRNPH3 HNRNPM HNRNPUL1 HOMER1 HOMER3 HOOK3 HPCAL1 HPS1 HPS3 HPS5 HSCB HSD11B1L HSD17B10 HSD17B11 HSDL1 HSF1 HSPA14 HSPA9 HSPG2 HTRA2 HTT HUWE1 HYOU1 IARS1 IBTK IDH2 IDH3B IDH3G IFNAR2 IFRD2 IFT122 IFT140 IFT172 IFT46 IFT57 IGDCC3 IGDCC4 IGF2BP2 IGF2BP3 IGHMBP2 IGLON5 IGSF8 IGSF9 IK IKBIP IL11RA ILF2 ILF3 ILK IMMP1L IMP4 IMPDH1 IMPDH2 INCENP INF2 INO80 INPP4A INPP5A INPP5B INPP5E INPP5K INPPL1 INSR INTS1 INTS10 INTS11 INTS3 INTS8 INTS9 IPO13 IPO4 IPO9 IQCE IQCK IRAK1 IRAK1BP1 IREB2 IRF7 IRF9 IRX2 ISG20L2 ISYNA1 ITCH ITGB1BP1 IWS1 JAG1 JAG2 JAK1 JARID2 JMJD1C JMJD6 JMJD8 JOSD1 JPH3 JTB KAT2A KAT5 KATNAL1 KATNB1 KATNIP KCNAB2 KCNH2 KCNN1 KCNQ2 KCTD20 KCTD5 KDELR1 KDELR2 KDM2A KDM2B KDM3A KDM3B KDM4A KDM5B KDM5C KDM6B KDSR KHSRP KIAA0232 KIAA1191 KIAA1958 KIF13A KIF1A KIF1B KIF21B KIF22 KIF26A KIF5A KIF5C KIF7 KIFC3 KIRREL1 KIRREL2 KLC2 KLC4 KLHDC10 KLHDC3 KLHDC4 KLHL17 KLHL18 KLHL24 KLHL28 KLHL3 KLHL7 KNDC1 KPNA5 KPNA6 KPNB1 KRABD3 KRI1 KRIT1 KSR1 L1CAM L2HGDH L3MBTL2 L3MBTL3 LAMA1 LAMA5 LAMB2 LANCL1 LANCL2 LARP1 LARP4B LARP7 LARS1 LAS1L LDLR LIG1 LIMK1 LIMK2 LIN37 LIPE LLGL1 LMBR1L LMBRD2 LMF1 LMNB2 LONP1 LONP2 LOXL1 LOXL3 LPCAT3 LPIN2 LRCH3 LRCH4 LRIG1 LRP1 LRP11 LRP3 LRP5 LRP8 LRPAP1 LRPPRC LRRC20 LRRC28 LRRC41 LRRC45 LRRC47 LRRFIP2 LRWD1 LSG1 LSM14B LSS LTA4H LTBP3 LTV1 LYPLAL1 LZTR1 MACROD1 MACROH2A1 MAD2L2 MADD MAEA MAF1 MAGED1 MAGED2 MAGI1 MAMDC4 MAN1B1 MAN1C1 MAN2A2 MAN2B1 MAN2C1 MAP1LC3A MAP2K3 MAP2K4 MAP2K5 MAP2K6 MAP2K7 MAP3K10 MAP3K3 MAP3K6 MAP4 MAP4K2 MAP4K3 MAP4K4 MAP7D1 MAPDA MAPK12 MAPK3 MAPK8 MAPK8IP1 MAPK8IP2 MAPKAPK2 MAPKAPK3 MAPKAPK5 MAPKBP1 MAPRE2 MARF1 MARK1 MARK2 MARK3 MARK4 MAST1 MAST2 MAST3 MATR3 MAZ MBD1 MBTD1 MCAM MCF2L MCFD2 MCM7 MCOLN1 MCRS1 MDP1 ME2 MED12 MED13 MED15 MED16 MED23 MED24 MED25 MEF2A MEGF6 MEGF8 MEN1 MEST METRN MFAP2 MFN2 MFSD11 MFSD2A MGA MGAT3 MGAT4B MGAT5B MIB2 MICAL1 MICOS13 MIDN MIER2 MINK1 MITD1 MKNK2 MLF2 MLLT1 MLST8 MLX MLXIP MLYCD MMAB MMP14 MMS19 MNAT1 MOB2 MORC3 MORF4L1 MORN4 MOSMO MOSPD3 MPDZ MPHOSPH10 MPHOSPH6 MPP2 MPV17 MRM2 MRPL12 MRPL2 MRPL20 MRPL24 MRPL28 MRPL4 MRPL52 MRPL9 MRPS11 MRPS2 MRPS27 MRPS6 MRTFA MRTFB MRTO4 MTA1 MTA2 MTCH1 MTCH2 MTFMT MTHFD1 MTHFR MTMR1 MTMR14 MTMR7 MTMR9 MTR MTSS2 MTX2 MUS81 MVD MVK MVP MXRA8 MYBBP1A MYL5 MYO1C MYO1D MYO9B NAA10 NAA35 NACC2 NADK NAE1 NAGA NAPA NAPG NAT9 NAV1 NBEA NBEAL2 NBPF3 NBR1 NCAPD2 NCAPH2 NCBP1 NCDN NCKAP5L NCKIPSD NCLN NCOA1 NCOA2 NCOA5 NCOA6 NCOR2 NCSTN NDOR1 NDRG3 NDRG4 NDST2 NDUFA11 NDUFB1 NDUFS1 NDUFS2 NDUFS3 NDUFS7 NDUFS8 NDUFV1 NECAB3 NECTIN3 NETO2 NEURL4 NF1 NFRKB NFS1 NFX1 NGDN NGEF NHERF2 NIBAN2 NICN1 NIF3L1 NINL NIPBL NIPSNAP2 NISCH NIT1 NKAP NMRAL1 NMT1 NOC2L NOC4L NOL11 NOL6 NOL8 NOLC1 NOP14 NOP56 NOP58 NOTCH3 NOVA1 NPC1 NPM1 NPM3 NPR2 NPRL2 NPRL3 NR1H2 NR2C2AP NRBP1 NRBP2 NRDC NRF1 NRSN2 NSFL1C NSMAF NSMCE4A NSUN4 NSUN5 NT5DC2 NTAN1 NTHL1 NUBP2 NUCLEOLIN NUDCD3 NUDT14 NUFIP1 NUMA1 NUP133 NUP160 NUP188 NUP214 NUP37 NUP42 NUP85 NUP93 NUP98 NXF1 OAZ1 OBSCN OBSL1 OCEL1 ODF2 OGDHL OGFR OPTN OS9 OSBP OSBPL6 OSBPL7 OSBPL8 OSBPL9 OSGEPL1 OTUD7B OXCT1 OXSR1 P2RX4 P4HB PABPC1 PABPC4 PACS1 PACS2 PAF1 PAK1 PAK2 PAM PAN2 PANK2 PANK4 PARN PARP2 PARP6 PATJ PATZ1 PBX3 PBXIP1 PC PCBD2 PCBP3 PCBP4 PCF11 PCGF1 PCGF3 PCIF1 PCK2 PCNA PCNT PCNX3 PCSK7 PCYT2 PDCD11 PDCD2 PDCD6 PDE9A PDHB PDIK1L PDK1 PDLIM4 PDLIM7 PDS5A PDXDC1 PDXK PEG10 PELP1 PEMT PER1 PES1 PEX1 PEX14 PEX16 PEX19 PEX5 PEX6 PFAS PFDN5 PFKFB3 PFKL PGAM5 PGAP6 PGM2L1 PHACTR4 PHAF1 PHB2 PHF12 PHF19 PHF2 PHF21A PHLDB1 PHLDB3 PHLPP2 PHPT1 PHRF1 PHYH PIAS1 PIBF1 PICALM PICK1 PIGG PIGO PIGP PIGQ PIGS PIH1D1 PIK3C2A PIK3C2B PIK3CA PIK3R2 PIM1 PIM2 PIM3 PINK1 PINX1 PIP4K2C PIP4P1 PIPOX PITPNA PITPNC1 PITPNM1 PITPNM2 PITRM1 PKMYT1 PKN1 PKP4 PLCB3 PLCD1 PLCG1 PLCH1 PLD2 PLEC PLEKHA5 PLEKHG2 PLEKHG4 PLEKHG5 PLEKHH1 PLEKHH3 PLEKHM2 PLEKHO1 PLK1 PLK3 PLOD3 PLRG1 PLTP PLXNA1 PLXNA3 PLXNB1 PLXNB2 PLXND1 PMPCA PMS2 PNKP PNP PNPLA2 PNPLA6 POC5 PODXL2 POGZ POLA2 POLB POLD1 POLD2 POLD4 POLDIP2 POLE POLG POLR1A POLR1C POLR1E POLR2A POLR2B POLR2C POLR3A POMGNT1 POMT1 POP4 POR PORCN POU2F1 PPAN PPARD PPFIA3 PPID PPIG PPIL2 PPP1CC PPP1R12C PPP1R16A PPP1R2 PPP2R3C PPP2R5B PPP2R5C PPP2R5D PPP4C PPP5C PPP6R1 PPP6R2 PPRC1 PRCC PREB PREX1 PRKAG1 PRKAG2 PRKAR1A PRKAR1B PRKAR2A PRKCA PRKCD PRKCSH PRMT1 PRMT3 PRMT5 PRPF31 PRPF4 PRPF6 PRPF8 PRR14 PSIP1 PSMA7 PSMB4 PSMC2 PSMC4 PSMC5 PSMD11 PSMD13 PSMD2 PSMD3 PSMD4 PSMD5 PSME1 PSME2 PSME4 PSPH PTBP1 PTCH1 PTDSS1 PTDSS2 PTK7 PTMA PTMS PTOV1 PTPN18 PTPN23 PTPN5 PTPRA PTPRN PTPRS PTPRU PTRH1 PUF60 PUSL1 PWWP2A PXDN PXN PYCR1 PYCR2 PYCR3 PYGB PYGM QPCTL QRICH1 QRSL1 QSOX1 R3HCC1 R3HDM1 RAB11FIP4 RAB15 RAB18 RAB21 RAB34 RAB35 RAB3GAP2 RAB3IL1 RAB5A RABEP2 RABGAP1 RABGGTA RABL3 RAC3 RACGAP1 RAD17 RAD23A RADIL RAF1 RAI14 RALGAPB RALGDS RALGPS1 RALY RANBP10 RANGAP1 RAP1GAP RAP1GAP2 RAPGEF1 RAPGEF6 RAPGEFL1 RARA RARS1 RARS2 RASA2 RASA3 RASAL2 RASSF4 RASSF7 RAVER1 RB1 RBBP7 RBFOX2 RBM10 RBM23 RBM34 RBPMS2 RC3H2 RCAN3 RCBTB1 RCC1 RCC2 RCE1 RCN3 RCOR2 RCOR3 REC8 RECQL RECQL4 RECQL5 REEP2 REEP4 RELA RELT RENBP RER1 RERE RETREG2 RETSAT REXO1 RFC5 RFFL RFNG RFX7 RFXANK RGP1 RGS19 RHBDF1 RHOT2 RHOU RIC8A RILPL1 RIMKLA RIOK1 RIPOR1 RMC1 RMND1 RMND5B RNASEH2A RNF10 RNF123 RNF126 RNF130 RNF144A RNF157 RNF166 RNF167 RNF168 RNF175 RNF19A RNF213 RNF214 RNF220 RNF25 RNF31 RNF34 RNF38 RNF40 RNF44 RNH1 RNPEPL1 RNPS1 ROCK2 ROGDI RP9 RPAP1 RPAP2 RPIA RPN2 RPRD1B RPRD2 RPS6KA1 RPS6KA2 RPS6KA4 RPS6KB2 RPS6KC1 RPUSD3 RRBP1 RRP1 RRP12 RRP1B RRP36 RRP9 RSAD1 RSRC1 RSRC2 RTEL1 RTKN RTN2 RTN4 RUFY1 RUSC2 RUVBL2 RXRA S100PBP SAFB SAFB2 SANBR SAP130 SAP30BP SARS2 SART3 SAT2 SBF1 SBF2 SBNO1 SBNO2 SCAF1 SCAI SCAMP2 SCAMP3 SCAP SCAPER SCARB2 SCLY SCRIB SCRN2 SCYL1 SCYL2 SDCBP2 SDF4 SDK2 SEC13 SEC16A SEC23IP SEC24A SEC24B SEC24C SEC31A SECISBP2L SELENOH SELENON SELENOW SEMA3B SEMA4B SEMA4C SEMA4F SEMA4G SEMA5B SEMA6B SENP2 SENP3 SERINC2 SERINC5 SESN2 SETD1A SETD3 SETD5 SETDB1 SETDB2 SETX SEZ6L2 SF3A2 SF3B2 SFI1 SFMBT1 SFXN4 SGSM2 SGSM3 SGTA SH3BP2 SH3GL1 SH3PXD2B SHANK2 SHANK3 SHARPIN SHKBP1 SHMT1 SHMT2 SHPK SHPRH SHROOM1 SIDT2 SIK3 SIPA1 SIPA1L2 SIPA1L3 SIRT2 SIRT7 SKIC3 SLAIN1 SLBP SLC12A7 SLC16A2 SLC17A5 SLC22A17 SLC25A1 SLC25A10 SLC25A13 SLC25A14 SLC25A15 SLC25A22 SLC25A39 SLC25A4 SLC25A44 SLC26A11 SLC26A6 SLC27A3 SLC27A4 SLC29A1 SLC2A6 SLC2A8 SLC30A9 SLC35E1 SLC36A1 SLC37A1 SLC37A4 SLC38A1 SLC38A12 SLC38A7 SLC38A9 SLC44A2 SLC4A2 SLC4A8 SLC5A6 SLC66A2 SLC6A8 SLC6A9 SLC71A2 SLC75A1 SLC7A1 SLC7A3 SLC9A1 SLMAP SLTM SMAD4 SMAP2 SMARCAL1 SMARCC2 SMARCD1 SMARCD2 SMARCD3 SMCHD1 SMG5 SMG7 SMO SMOX SMPD2 SMTN SMURF1 SMYD2 SMYD5 SNAPC4 SNF8 SNIP1 SNRNP25 SNX1 SNX17 SNX4 SNX6 SNX9 SOAT1 SOBP SON SORBS1 SORBS3 SOX13 SP2 SPAG5 SPATA2 SPATA20 SPATA2L SPATA7 SPATS2 SPECC1L SPG11 SPIRE1 SPNS1 SPPL3 SPRYD3 SPSB3 SQSTM1 SRC SREBF1 SREBF2 SRF SRGAP3 SRM SRP68 SRPRA SRR SRRD SRRT SRSF12 SSBP3 SSBP4 SSH1 SSRP1 ST3GAL3 ST7 STARD3 STAT2 STAT3 STAT6 STK11 STK11IP STK16 STK25 STK32C STK40 STN1 STOML2 STOX2 STRA6 STRN3 STRN4 STT3A STX4 STX5 STXBP2 STXBP3 SUFU SUMF2 SUMO2 SUN2 SUPT5H SUPT6H SURF1 SURF4 SUV39H1 SYMPK SYT7 SYVN1 TAB1 TACC3 TACO1 TADA3 TAF10 TAF15 TAF2 TAF5 TAF6 TANC2 TAOK1 TAOK2 TARBP2 TARS2 TARS3 TATDN3 TBC1D10B TBC1D13 TBC1D14 TBC1D16 TBC1D17 TBC1D23 TBC1D8 TBC1D9B TBCD TBCEL TBL3 TCEA2 TCEAL9 TCF25 TCF3 TCF7L1 TCHP TCOF1 TCP1 TDP1 TDRKH TEAD3 TECPR1 TEDC1 TEDC2 TELO2 TERF2 TET3 TFAP4 TFB1M TFDP1 TFDP2 TFPT TFR2 TFRC THAP8 THBS3 THBS4 THG1L THOC6 THOP1 THRA THRAP3 THYN1 TIAM1 TIMELESS TIMM44 TIMM50 TLCD3B TLK1 TLN1 TM7SF2 TM9SF4 TMBIM4 TMED8 TMEM106C TMEM120A TMEM126B TMEM131 TMEM131L TMEM132A TMEM132B TMEM150A TMEM179B TMEM18 TMEM184B TMEM192 TMEM201 TMEM214 TMEM43 TMEM63B TMEM8B TMF1 TNK2 TNKS2 TNNI3 TNPO1 TNPO2 TNRC18 TOE1 TOGARAM1 TOMM40L TOP1MT TOP2B TOP3B TOR3A TOX3 TOX4 TP53 TP53BP1 TP53I11 TP53I13 TPCN1 TPCN2 TPM2 TPP1 TPP2 TRABD TRAF7 TRAFD1 TRAPPC14 TRAPPC6A TRERF1 TRIM24 TRIM28 TRIM33 TRIM4 TRIM8 TRIO TRIOBP TRIP10 TRIP12 TRIP6 TRMT1 TRMT5 TRMT6 TRMT61B TRPC4AP TRPT1 TRRAP TRUB2 TSC2 TSC22D4 TSNAX TSPAN17 TSPAN18 TSPAN31 TSPAN4 TSPAN5 TSPAN9 TSPOAP1 TSPYL2 TSR1 TTC17 TTC19 TTC31 TTC38 TTC39C TTC7A TTI1 TTLL12 TTLL4 TTLL5 TTYH3 TUB TUBB3 TUBG1 TUBG2 TUBGCP2 TUBGCP4 TUBGCP6 TUFM TULP4 TXLNA TXNRD2 TYK2 U2AF2 UBA3 UBAC1 UBAP2L UBE2I UBE2L3 UBE2O UBE2Q1 UBE2Q2 UBE2T UBE3B UBE3C UBE4A UBE4B UBQLN1 UBR1 UBR2 UBR4 UBR5 UBR7 UBXN1 UBXN4 UBXN6 UCHL1 UCKL1 UGGT2 UIMC1 ULK1 ULK2 ULK3 UMPS UNC119 UNC45A UNC5B UNK UPF1 UPF3B UQCRC1 UQCRC2 URB1 UROD UROS USF2 USP1 USP11 USP19 USP20 USP21 USP22 USP24 USP3 USP30 USP32 USP33 USP34 USP39 USP42 USP47 USP49 USP5 USP7 USP8 UTP15 UTP4 UXT VAMP3 VAV2 VEGFB VEZT VILL VIRMA VPS11 VPS13A VPS16 VPS26C VPS33B VPS35L VPS39 VRK3 VSIG10L WARS1 WASF1 WASF3 WASHC5 WBP2 WDR11 WDR12 WDR13 WDR18 WDR24 WDR3 WDR45 WDR48 WDR5 WDR54 WDR55 WDR59 WDR6 WDR62 WDR74 WDR77 WDR81 WDR83 WDR90 WDR91 WFIKKN1 WIPF2 WIPI1 WIPI2 WIZ WRAP53 XAB2 XBP1 XPO5 XPO7 XRCC1 XRN1 YARS1 YEATS2 YIF1A YIPF2 YIPF3 YIPF6 YKT6 YY1 ZBTB17 ZBTB48 ZBTB8B ZC3H15 ZC3H18 ZC3H3 ZC3H4 ZC3H7B ZCCHC14 ZCCHC8 ZDHHC4 ZDHHC8 ZER1 ZFAND2B ZFAT ZFPL1 ZFYVE1 ZFYVE19 ZFYVE21 ZFYVE26 ZKSCAN1 ZMIZ1 ZMIZ2 ZMYM3 ZMYM4 ZNF114 ZNF14 ZNF16 ZNF19 ZNF202 ZNF219 ZNF223 ZNF280C ZNF335 ZNF358 ZNF384 ZNF395 ZNF398 ZNF414 ZNF446 ZNF45 ZNF462 ZNF473 ZNF480 ZNF511 ZNF526 ZNF569 ZNF598 ZNF618 ZNF652 ZNF687 ZNF714 ZNF76 ZNF766 ZNF786 ZNF791 ZNFX1 ZNHIT6 ZNRF1 ZSCAN12 ZSWIM4 ZSWIM5 ZWILCH ZYX
Column: supp_gr.276898.122_Supplemental_Tables_S1_to_S35.xlsx-Supplemental_Table_S3-GENE
Caption: Supplemental Material

Genes (1112): ABCB10 ABCC1 ABCC5 ABHD2 ABHD6 ABL1 ABLIM1 ABR ABTB2 ACACA ACAD10 ACAD11 ACADM ACAP2 ACIN1 ACP6 ADAM10 ADAM17 ADAM19 ADAM22 ADAM9 ADAR ADARB1 ADCY9 ADD3 AFF4 AGFG2 AGK AGPAT5 AGPS AGTPBP1 AHCTF1 AHCYL2 AKAP10 AKAP9 AKNA ALDH1L2 ALDH6A1 ALG13 ALMS1 ALS2 ANAPC4 ANGEL2 ANK2 ANK3 ANKFY1 ANKIB1 ANKRD17 ANKRD27 ANKRD28 ANKRD52 ANKRD6 ANKS1A ANO10 ANO6 ANXA5 ANXA6 AP1G1 APPBP2 ARAP1 ARAP3 ARFGAP3 ARFGEF1 ARHGAP12 ARHGAP17 ARHGAP45 ARHGEF1 ARHGEF10 ARHGEF11 ARHGEF12 ARHGEF2 ARID3A ARID4A ARIH2 ARMC8 ARMH3 ARMH4 ARNT ARNT2 ASAH1 ASAP2 ASCC2 ASCC3 ASH1L ASPH ATAD2B ATE1 ATG14 ATL2 ATM ATP2B4 ATP2C1 ATP8B2 ATP9B ATR ATRIP ATRN ATXN3 ATXN7 B4GALT6 BAG2 BBS4 BCL9 BDP1 BICRA BIVM BLTP1 BLTP2 BMP1 BNIP2 BPTF BRD3 BRMS1L BTAF1 BTRC C19orf44 C2CD2 C2CD3 C9orf72 C9orf85 CABIN1 CACNA1A CACNA1B CACNA2D2 CALU CAMK2D CAP2 CAPN2 CAPN7 CAPRIN2 CARMIL3 CASKIN2 CASP2 CC2D2A CCDC117 CCDC138 CCDC57 CCDC88C CCDC93 CCNF CCNL1 CD47 CDC23 CDC25B CDC27 CDC42BPA CDH11 CDK13 CDK17 CDK20 CDK5RAP2 CELF2 CEMIP2 CENPO CEP250 CEP76 CEP78 CGN CHD1 CHD8 CHD9 CHFR CHKA CHRNA5 CIAO2A CKAP2 CKAP5 CLASP1 CLASP2 CLCN6 CLCN7 CLEC16A CLIP1 CLN5 CLTC CLTCL1 CNNM4 CNOT1 COCH COG2 COG3 COG6 COG7 COL18A1 COL5A1 COPA COQ10B COX18 CPAMD8 CPD CPLANE1 CPNE1 CRBN CREB1 CRISPLD1 CRLF3 CRNKL1 CSE1L CSGALNACT2 CSMD2 CTDP1 CTNNAL1 CTNND1 CTNS CTR9 CTSA CUL3 CUL4A CUL5 CUL9 CWC22 CWF19L1 CYFIP2 CYTH3 DCAF1 DCAF4 DCBLD2 DCLK1 DCP1A DDHD1 DDRGK1 DDX19A DDX20 DDX3X DENND11 DENND4C DENND5A DENND5B DEPDC5 DGCR8 DGKE DGLUCY DHTKD1 DHX29 DHX33 DHX35 DHX57 DIAPH1 DIP2A DIP2B DIP2C DIS3L DLAT DLG1 DLST DMTF1 DNA2 DNAAF9 DNAJC16 DNAJC17 DNMT3B DOCK1 DOCK3 DOCK4 DOCK6 DOCK7 DOP1B DOT1L DPP8 DPP9 DST DSTYK DYNC1H1 DYNC2H1 DYNC2I1 E2F1 EEF2K EFR3B EHBP1L1 EIF2AK3 EIF4ENIF1 ELF2 ELMO2 ELMOD3 ELP2 EML4 ENOSF1 ENTREP2 EP300 EP400 EPS15L1 ERAP1 ERCC8 ERLIN1 ERLIN2 ESYT1 ESYT2 ETFDH EXD2 EXOC1 EXOC5 EYA3 EZH1 EZH2 FAABTP FAM120A FAM13B FAM193A FAM76B FANCA FANCC FAR1 FARP2 FASTKD1 FBH1 FBN3 FBXL18 FBXL2 FBXL5 FBXO10 FBXO38 FBXO41 FBXO9 FCSK FHIP2A FHOD1 FHOD3 FKBP10 FKBP15 FLNB FLNC FLVCR1 FMNL2 FN1 FNBP4 FNIP1 FOXJ2 FOXJ3 FSAF1 FUBP3 FURIN FYTTD1 G3BP1 GABPB1 GALNT1 GAPVD1 GARNL3 GARRE1 GART GBF1 GCC2 GCLC GFM1 GFPT2 GGA3 GGCX GIT2 GLE1 GLG1 GMEB1 GNPTAB GNS GOLGA1 GOLGB1 GOLM2 GOLPH3L GON4L GPATCH2 GPCPD1 GPR107 GPR180 GREB1 GRIP1 GRIP2 GSPT1 GTF2H1 GTF2H3 GUF1 GYG2 HACL1 HARS2 HAT1 HBP1 HDAC4 HDAC7 HEATR1 HEATR5A HEATR5B HEATR6 HECTD1 HERC2 HIF1AN HIF3A HIP1 HIRA HIVEP1 HIVEP2 HLTF HMGCS1 HMGXB3 HNRNPM HOMER1 HPS3 HPS5 HSF2 HTT HUS1 HUWE1 IARS1 IFT172 IFT81 IGDCC3 IGF2BP3 IGF2R IKBKB IKZF4 INO80 INPP5B INPP5K INSR INTS10 INTS3 INTS8 INVS IPO11 IPO7 IQCB1 IQCE IQGAP1 IRAK1BP1 IREB2 ITCH ITGA6 ITGAV ITGB1 ITPRID2 ITSN1 JMJD1C KANK2 KATNIP KCNAB3 KCNH8 KCTD3 KDM2A KDM5B KDM6A KDSR KHDC4 KIAA0232 KIAA1586 KIAA1671 KIF13A KIF13B KIF1B KIF3B KIF5C KLHDC10 KLHL18 KLHL20 KLHL3 KLHL7 KNDC1 KPNA1 KPNA6 L2HGDH L3MBTL2 LAMA1 LAMA5 LAMB2 LAMC1 LANCL1 LARS2 LBR LDLR LMAN1 LNPK LOXL2 LPCAT3 LPGAT1 LRCH1 LRCH3 LRP1 LRP10 LRP11 LRP6 LRRN1 LTN1 LZTR1 MACF1 MAGI1 MAK16 MAP2K6 MAP3K3 MAP3K4 MAP4 MAP4K2 MAP4K3 MAP4K5 MAPK8IP3 MAPKBP1 MARF1 MAST1 MAST3 MAT2B MAU2 MAVS MBD6 MBTD1 MCCC1 MCFD2 MCM8 MDN1 ME2 MED1 MED13L MED23 MED24 MEF2A MEST METAP1 METAP1D MFN2 MFSD11 MICAL3 MINDY4 MINK1 MKLN1 MLH3 MLLT10 MMP14 MMS19 MON2 MORC3 MPDZ MRPS35 MSH2 MSH6 MTA3 MTAP MTF2 MTHFD1 MTHFD2 MTMR1 MTMR3 MTMR4 MTMR9 MTNAP1 MTOR MTRR MYBBP1A MYCBP MYH10 MYH9 MYO15B MYO18A MYO9A MYO9B MYSM1 NAA25 NAA35 NAE1 NAT10 NAV2 NBEAL2 NBR1 NCAPD2 NCBP1 NCLN NCOA1 NCOA2 NDST1 NDUFS1 NECAP2 NECTIN2 NEK9 NEO1 NF1 NFAT5 NFRKB NFX1 NIN NKTR NMT1 NNT NOL9 NOP14 NPC1 NPLOC4 NR2C1 NRAS NRP2 NSMAF NSUN2 NT5C2 NT5DC1 NUFIP2 NUP107 NUP133 NUP153 NUP160 NUP188 NUP205 NUP210 NUP214 NUP54 NUP98 NYNRIN OBSCN ODF2 ODR4 ORC3 OSBP OSBPL1A OSBPL9 OTUD3 OTUD7B P4HA1 PAAF1 PAFAH1B1 PAFAH2 PAN2 PANK2 PAPOLG PARN PARP4 PARP8 PATJ PBX1 PBXIP1 PCF11 PCID2 PCNT PCNX2 PCNX3 PCYT1A PDCD11 PDE4C PDE7A PDIA5 PDS5A PELI1 PER2 PEX3 PFAS PFKFB4 PGM3 PHACTR4 PHAF1 PHF3 PHKA2 PHKB PHLPP1 PHLPP2 PI4K2A PI4KA PIAS2 PIBF1 PICALM PIGG PIK3C2A PIK3C2B PIK3C3 PIP4K2A PIP4K2C PIP5K1A PKD2 PKNOX1 PKP4 PLCB4 PLD2 PLEKHA5 PLEKHG4 PLEKHH1 PMM2 PMS1 PNPLA3 POGLUT1 POGLUT2 POGZ POLA1 POLE POLK POLR1A POLR2B POLR3A POP1 PPARD PPAT PPCDC PPFIA1 PPFIA4 PPHLN1 PPIP5K2 PPM1F PPP2R1B PPP2R5E PPP4R1 PPP6R3 PPWD1 PRC1 PRDM15 PREPL PRKAG2 PRKCG PRKDC PRKX PRMT3 PRPF39 PRPF8 PRUNE1 PSMD5 PSME4 PSPH PTCD3 PTGFRN PTK2 PTPN11 PTPN13 PTPN3 PTPRF PTPRG PTPRJ PTPRK PTPRS PUM1 PXDN QSOX2 R3HDM1 RAB21 RAB3GAP2 RABGAP1 RAI14 RALGAPA2 RALGPS1 RANBP10 RANBP2 RAP1GAP2 RAPGEF1 RARS1 RARS2 RASA1 RASA2 RASA3 RASAL2 RAVER2 RB1CC1 RBL1 RBL2 RBM5 RBM6 RCC2 RCL1 RCOR3 RECQL REV3L RFC5 RFFL RFT1 RFWD3 RFX2 RIC8B RIMKLA RIN1 RIOK3 RIPK1 RLF RMC1 RMP64 RNF121 RNF146 RNF149 RNF213 RNFT1 RNMT ROBO1 ROCK2 RPAP1 RPGR RPRD2 RPTOR RRP1B RSPH3 RSPRY1 RUFY1 SACM1L SBF2 SBNO2 SCFD1 SCLY SCPEP1 SCRN3 SCYL2 SCYL3 SDAD1 SDK2 SEC16A SEC23IP SEC24A SEC24B SEC31A SEC31B SEH1L SEL1L SEMA6A SENP6 SENP7 SERAC1 SERINC5 SESTD1 SETD1A SETD5 SETD7 SETX SFMBT1 SFXN1 SFXN2 SGPL1 SGSM1 SH3D19 SHANK2 SIK2 SIKE1 SIPA1L3 SIRT1 SKIC3 SLC12A4 SLC12A6 SLC17A5 SLC20A2 SLC22A15 SLC22A5 SLC23A2 SLC25A12 SLC25A13 SLC25A16 SLC25A44 SLC25A46 SLC30A5 SLC35F5 SLC36A1 SLC38A1 SLC38A12 SLC38A9 SLC4A8 SLC6A6 SLC71A2 SLC7A1 SLC7A6 SLC9A8 SLK SMARCA5 SMARCC1 SMG1 SMG5 SMYD4 SNAPC4 SNIP1 SNX14 SNX27 SNX4 SNX9 SOAT1 SOBP SORBS1 SORCS2 SORL1 SOS1 SOS2 SP2 SPAG9 SPEN SPG11 SPIRE1 SPTAN1 SPTY2D1 SRCAP SRGAP3 SSH1 ST7L STAG1 STAG2 STAT2 STAT3 STK10 STK36 STK38 STRA6 STRN3 STXBP5 SUN1 SUPV3L1 SUSD1 SYDE1 SYNE2 SYNRG TACC1 TACC3 TAF1B TAF2 TAF4 TAF8 TAF9B TAPT1 TBC1D14 TBC1D20 TBC1D22B TBC1D23 TBCK TBL1X TCEANC TCF3 TCF7L1 TCTN2 TEAD3 TEF TEP1 TET3 TEX2 TEX9 TFRC TGFBRAP1 THADA THAP1 THBS4 THOC1 THUMPD1 TIA1 TIAM1 TIAM2 TJP1 TLE4 TLN1 TM9SF2 TM9SF3 TM9SF4 TMEM106B TMEM131 TMEM135 TMEM165 TMEM168 TMEM181 TMEM38B TMEM41B TMEM43 TMEM87A TMTC2 TMX1 TNIK TNKS TNKS2 TNPO1 TNRC6B TOGARAM1 TOP3B TOP6BL TOR1AIP1 TP53BP1 TP53I3 TPCN1 TPR TRAF5 TRAM1 TRAPPC2 TRAPPC8 TRERF1 TRIM35 TRIM4 TRIM62 TRIO TRIOBP TRIP12 TRMU TRPM7 TRPV1 TRRAP TSC2 TSEN2 TSLIG3A TSNAX TTC13 TTC17 TTC31 TTC39C TTC7A TTC8 TTL TTLL4 TTLL5 TUBB6 TUBE1 TULP3 TULP4 TUT4 TXNDC16 UBA2 UBA3 UBA6 UBE2O UBE2Q2 UBE3A UBE3B UBE3C UBE4A UBE4B UBR1 UBR2 UBR3 UBR4 UBR5 UBR7 UGGT1 UGGT2 ULK1 UNC13B UPF2 UPRT URB1 USP24 USP28 USP30 USP32 USP33 USP34 USP36 USP40 USP42 USP47 USP54 USP7 USP9X UTP15 UTP20 VAMP3 VAV2 VDAC3 VEZT VPS13A VPS13C VPS13D VPS36 VPS39 VPS8 WASHC4 WDFY3 WDR11 WDR17 WDR19 WDR27 WDR37 WDR4 WDR43 WDR44 WDR48 WDR62 WDR73 WDR90 WIPF2 WNK1 WWC1 WWC3 WWOX WWP2 XPC XPO5 XRN2 YEATS2 YLPM1 ZBTB35 ZBTB40 ZBTB8A ZC3H7A ZC3H7B ZCCHC10 ZCCHC14 ZDHHC17 ZDHHC20 ZDHHC21 ZDHHC6 ZFC3H1 ZFHX2 ZFYVE16 ZFYVE26 ZKSCAN2 ZKSCAN3 ZMIZ2 ZMYM2 ZMYND19 ZNF114 ZNF14 ZNF19 ZNF20 ZNF207 ZNF224 ZNF236 ZNF250 ZNF251 ZNF256 ZNF263 ZNF266 ZNF317 ZNF335 ZNF382 ZNF398 ZNF426 ZNF44 ZNF544 ZNF559 ZNF577 ZNF638 ZNF649 ZNF664 ZNF713 ZNF737 ZNF791 ZNF827 ZNFX1 ZSWIM5 ZSWIM6 ZUP1 ZW10 ZWILCH ZZEF1
Column: supp_gr.276898.122_Supplemental_Tables_S1_to_S35.xlsx-Supplemental_Table_S4-GENE
Caption: Supplemental Material

Genes (488): A1BG ABCA3 ABCF2 ABHD10 ABHD11 ABHD14A ABHD2 ABHD4 ABI1 ABLIM1 ABR ACYP1 ADA2 ADAMTS10 ADCY7 ADIPOR2 ADK ADPRS AGBL5 AGPS AIP AIRIM AKR1A1 ANAPC7 ANKLE2 ANKRD27 AP3B2 APEX1 APLP1 APPBP2 ARAF ARHGAP17 ARHGAP4 ARID1B ARK2C ARL10 ARL16 ARMC7 ARMH3 ARNT ARNT2 ASPSCR1 ATF5 ATP9A ATXN1L ATXN2 B4GALT7 BACE1 BAHD1 BAZ2A BCAS3 BCL9 BFAR BKGD BPHL BRD8 BRPF1 BRSK2 BSDC1 BTG3 BUD13 BYSL C16orf86 C18orf21 C19orf12 CACNG7 CAMK2G CAMKK2 CASKIN2 CBFB CCDC24 CDC40 CDC42 CDH24 CDH4 CDR2L CELF5 CENPV CEP68 CHAF1A CHCHD10 CHUK CLASP2 CLASRP CLDND1 CLINT1 CLK3 CLK4 COMMD4 COPE COPS7A CORO7 CRAT CRK CTPS2 CTU2 CUEDC2 CUL7 CYC1 DAP3 DCAF7 DCAKD DDHD2 DDX19B DDX50 DDX51 DEF8 DENND2A DENND4B DENND5B DHDDS DHX34 DHX57 DIABLO DLL3 DNAAF10 DNMT3A DNMT3B DRAM2 DYNC1LI2 E2F1 E4F1 EAPP EFNA2 EFR3B EIF2B1 EIF2B4 EIF2B5 EIF3B EIF4ENIF1 ELMO2 EME2 EML3 EML4 EPB41 EPB41L5 EPOR ERCC3 ESS2 ESYT2 EVI5L FAF2 FAM149B1 FAM171A2 FAM193B FAR1 FBXL18 FBXO10 FBXO17 FBXO21 FCHSD2 FIP1L1 FIZ1 FN3K FNDC3A FNDC4 FRMD4A FRMD8 FUNDC1 GADD45A GALNT11 GAS2L1 GATAD2B GBA2 GEMIN5 GET4 GFPT2 GGA3 GIGYF2 GIT2 GLE1 GMEB2 GPATCH3 GPBP1 GPR153 GPT2 GREB1 GRIK5 GSTA4 GTF3C2 HERPUD2 HINFP HINT2 HMG20A HMGXB4 HNRNPH3 HOMER3 HPS1 HPS5 HUWE1 IDH2 IGDCC4 IGSF8 ING3 INPP5B IP6K1 IQCB1 IRAK1 IREB2 ITFG2 IVNS1ABP JAK3 JAM2 JMJD1C JPH4 KBTBD2 KCNQ2 KCTD10 KDM1A KDM2A KDM3B KDM5C KEAP1 KIAA0232 KLC2 KLF16 KLHDC10 KLHDC9 KLHL26 KNDC1 LARP1 LARP7 LETMD1 LGI4 LIN52 LIN7B LMO4 LNPK LRFN3 LRIG1 LRP8 LUC7L2 MAGED2 MAPKBP1 MARF1 MARK3 MARK4 MAST1 MBD3 MCM7 MED24 MEX3B MGA MGAT4B MICAL3 MORF4L1 MPDU1 MPI MPV17L2 MRPL24 MRPS21 MRPS34 MTMR3 MTMR4 MYO19 MZF1 NAGPA NARS1 NCOA2 NEIL2 NEO1 NEURL4 NF1 NFKBIA NFS1 NIN NIP7 NIPSNAP2 NMRAL1 NOP2 NOP53 NOP58 NPTX2 NR1H2 NT5M NUDT6 NUFIP2 NUMB NUP160 NUP214 NUP42 OBSCN OSBP PAOX PAQR4 PATZ1 PC PCGF1 PCIF1 PDXDC1 PEX6 PHAF1 PHF21B PHLDB1 PHTF1 PHYH PICALM PIP4K2C PKD2 PKP4 PLCD1 PLCD3 PLEKHM2 POGZ POLD1 POLE3 POLR2G POMT1 PPCS PPFIA3 PPIL4 PPP2R2A PRAF2 PRKAB1 PRPF40A PSEN1 PSPC1 PTBP1 PTGR3 PTOV1 PWWP2A PWWP2B PXMP2 QRSL1 RAB21 RAB3A RABEP2 RAD1 RASSF4 RBM38 RC3H2 RCAN3 RCC1 RCCD1 RERE RFLNB RFX1 RFX7 RHBDD2 RHOU RMND1 RMND5B RNASEH2A RNF31 RNF38 ROBO3 RPUSD1 RUFY1 RUFY2 S100PBP SAC3D1 SANBR SBK1 SCAMP4 SCARB1 SDC3 SEC24C SEC31B SENP2 SESN1 SESN2 SETD1A SETD7 SF3B1 SFSWAP SGPL1 SHANK1 SHANK3 SHKBP1 SHMT2 SHPK SIAH2 SIK2 SIRT6 SLC12A7 SLC16A2 SLC20A1 SLC25A10 SLC25A3 SLC25A4 SLC25A44 SLC27A1 SLC27A3 SLC2A11 SLC35B2 SLC38A12 SLC38A7 SLC48A1 SLC4A3 SNRPN SNX27 SP2 SPG7 SRPK1 SRPRA SRR SRRM4 SRSF6 SRSF7 SSBP2 SSRP1 STAM2 STAT2 STK16 STK36 STK40 STOML1 STOX2 STXBP2 SUN2 SUPT6H SURF2 SV2A TADA3 TAF10 TAF6L TCF3 TET3 THBS3 TIA1 TMEM184B TMEM201 TMEM39A TMEM9 TMPO TNFAIP1 TNPO2 TNRC18 TNRC6C TOR2A TP53 TPR TRIM36 TRMT2A TST TTC21A TTC4 TTLL1 TUFM TUT1 TYMS UBA3 UBA6 UBAP2L UBE2O UBXN7 UNC119 UNC119B USP4 USP42 VANGL2 VEGFA VMA22 VPS11 VPS39 VPS45 VSIG10L WASF3 WDR53 WIPF2 YDJC YEATS2 YIF1A YIPF3 YJU2B ZC3H4 ZC3H7B ZDHHC5 ZDHHC9 ZER1 ZFAND2B ZKSCAN1 ZKSCAN3 ZMIZ1 ZNF276 ZNF317 ZNF335 ZNF358 ZNF362 ZNF385A ZNF446 ZNF473 ZNF521 ZNF526 ZNF627 ZNF653 ZSCAN18 ZYG11B
Column: supp_gr.276898.122_Supplemental_Tables_S1_to_S35.xlsx-Supplemental_Table_S5-GENE
Caption: Supplemental Material

Paper: PMC9712626 (part 2 of 4)
